Paper: PMC9855358
Gene lists read by software from the paper's tables and supplementary files (Rummagene). Names were converted to human gene symbols, whatever the organism studied; row order is not kept.

Column: biomedicines-11-00189.nxml--Unnamed_0
Caption: number of CSC markers have been identified that can help define the CSC phenotype (**Table 1**)  In the most commonly investigated cancers, CSC-related markers have been revealed. It is important to note that several of these markers may also be expressed by healthy stem cells and normal tissue cells (for more information on this topic, see references [3,4,5,6]). EpCAM: Epithelial cell adhesion molecule; CXCR4: C-X-C chemokine receptor type 4; Lgr5: Leucine-rich repeat-containing G-protein coupled receptor 5; ProC-R: Protein C receptor; LINGO2: Leucine rich repeat and Ig domain containing 2; CLL-1: C-type lectin-like molecule-1; TIM3: T-cell immunoglobulin and mucin domain 3; IL1RAP: Interleukin 1 receptor accessory protein; OV-6: hepatic progenitor cell marker; ESA: epithelial surface antigen; DCLK1: Doublecortin-like kinase 1; ABCB1: ATP Binding Cassette Subfamily B Member 1; CHL1: close homolog of L1; TACSTD1: tumor-associated calcium signal transducer-1; ALDH: Aldehyde dehydrogenase; Nanog: Nanog Homeobox; Oct-3/4: Octamer-binding transcription factor 3/4; BMI-1: B-cell-specific Moloney murine leukemia virus integration site-1; SOX2: SRY-Box Transcription Factor 2; Letm1: Leucine zipper-EF-hand containing transmembrane protein 1; FOXO: Forkhead transcription factor family O; Sall4: Spalt-Like Transcription Factor 4; AFP: alpha-fetoprotein; KLF4: Kruppel-like factor 4; NES: neuroepithelial stem cell protein; TGM2: transglutaminase 2 geneSurface CD markersCD24CD25CD26CD29CD33CD36CD44 (and variants)CD49fCD61CD70CD87CD90CD117CD123CD133CD166CD271CD274Other surface markersCXCR4Lgr5ProC-RLINGO2CLL-1TIM3IL1RAPcell surface vimentinOV-6ESADCLK1ABCB1CHL1TACSTD2Intracellular markersNanogOct-3/4BMI-1SOX2Letm1Musashi2FOXOSall4AFPKLF4NESTGM2
Genes (30): IL3RA PLAUR TGM2 ITGA6 ITGB1 CD24 SOX2 IL1RAP CHL1 CD36 CD33 DCLK1 CD274 CLEC12A ABCB1 AFP HAVCR2 PROM1 TACSTD2 ALCAM CXCR4 THY1 KLF4 NES DPP4 KIT LINGO2 NGFR CD70 ITGB3
